Gene lists read by software from the paper's tables and supplementary files (Rummagene). Names were converted to human gene symbols, whatever the organism studied; row order is not kept.

Genes (14): PSMD1, RPS19, RPS25, RPS15, RPS24, RPS17, RPS23, RPS18, RPS26, RPS16, RPS21, RPS5, RPS20, RPS13
Column: HSR2-8-e71593-s001.docx-3-CINAHL

Paper: PMC12665432
